Source: Rummagene, which extracts columns of genes from supplementary tables. Genes are given as human symbols even where the study used another organism, and not in the table's order.

Genes (2468): AACS, AARS1, ABAT, ABCA3, ABCA5, ABCB6, ABCC10, ABCC5, ABCD4, ABHD10, ABHD11, ABHD12, ABHD14A-ACY1, ABI1, ABITRAM, ABLIM1, ABLIM2, ABRAXAS1, ACAA1, ACAD10, ACAD8, ACAD9, ACADVL, ACBD4, ACD, ACHE, ACO1, ACOT8, ACOT9, ACOX3, ACSF3, ACSS1, ACTG2, ACTR10, ACTR1A, ACTR3B, ACY1, ACYP1, ADAM15, ADAM32, ADAM8, ADAMTS13, ADAMTSL5, ADAP1, ADCK5, ADCY1, ADCY5, ADCY6, ADCY9, ADD1, ADGRB1, ADGRB2, ADGRG1, ADGRG5, ADGRV1, ADNP, ADPRHL1, AFAP1, AFG1L, AFG3L2, AFMID, AFTPH, AGAP2, AGAP3, AGBL2, AGK, AGPAT2, AGR3, AGRN, AGTPBP1, AHCTF1, AHCYL1, AHI1, AK4, AK7, AKAP1, AKIP1, AKR1E2, AKR7A3, AKT1, ALAS1, ALDH3A2, ALDH3B1, ALDH7A1, ALDOC, ALG13, ALG5, ALKBH1, ALKBH4, ALKBH6, ALMS1, AMDHD2, AMMECR1, AMMECR1L, ANAPC10, ANAPC11, ANAPC16, ANAPC7, ANGEL1, ANK3, ANKAR, ANKFY1, ANKLE2, ANKMY1, ANKRD11, ANKRD12, ANKRD13A, ANKRD26, ANKRD28, ANKRD36, ANKRD36B, ANKS6, ANO10, ANO6, ANO8, ANO9, ANXA6, ANXA7, AOPEP, AP1G2, AP2B1, AP2M1, AP3M2, AP3S2, AP4B1, AP4M1, AP5Z1, APAF1, APBB2, APBB3, APEH, APEX2, API5, APMAP, APPBP2, APPL1, APPL2, APRT, APTX, ARAP1, ARB2A, AREL1, ARFGAP1, ARFGAP2, ARFIP2, ARHGAP1, ARHGAP11A, ARHGAP12, ARHGAP21, ARHGAP36, ARHGAP39, ARHGDIG, ARHGEF10L, ARHGEF11, ARHGEF17, ARHGEF25, ARHGEF40, ARID4A, ARID4B, ARID5A, ARIH2, ARL5B, ARMC10, ARMC2, ARMC8, ARMH3, ARNT, ARPC2, ARPC4-TTLL3, ARPP19, ARRB2, ARSK, ASAH1, ASAH2B, ASCC1, ASIC1, ASL, ASPH, ASPM, ASXL1, ATAD1, ATAD3A, ATE1, ATF7, ATG13, ATG16L2, ATG2A, ATG4B, ATG9A, ATL2, ATL3, ATM, ATOX1, ATP11C, ATP13A3, ATP1B3, ATP2A3, ATP5F1C, ATP5MF, ATP5MK, ATP5PB, ATP5PD, ATP5PF, ATP6V0D1, ATP6V1C2, ATP7A, ATP7B, ATP8A1, ATP9B, ATPAF1, ATR, ATRIP, ATRX, ATXN2, ATXN2L, ATXN3, ATXN7L2, AUH, AUP1, AURKA, B3GALNT2, BABAM2, BACC1, BACE2, BAIAP3, BANF1, BANP, BAZ2A, BAZ2B, BBOF1, BBS9, BCAP29, BCAR1, BCAS2, BCAS3, BCAS4, BCAT2, BCL2L11, BCL9L, BCLAF1, BCLAF3, BDP1, BID, BIN1, BIRC5, BIRC6, BIVM, BKGD, BLOC1S6, BLTP3B, BMPR1A, BORA, BPNT1, BPTF, BRAF, BRD1, BRD7, BRD8, BRD9, BRF1, BRIP1, BROX, BRWD1, BTBD3, BTBD7, BTG3, BUD23, C17orf75, C1D, C1orf159, C1orf35, C1orf50, C1orf52, C20orf96, C21orf58, C22orf39, C2CD3, C5, C5orf63, C6orf141, C6orf52, C8orf58, C8orf88, C9orf72, CA11, CA12, CABIN1, CACNA1D, CACNA1H, CALCOCO1, CALM2, CAMK2G, CAMKK2, CAMSAP1, CANT1, CANX, CAP2, CAPN10, CAPN7, CARD19, CARD8, CARF, CARMIL1, CARMIL2, CARNMT1, CARS2, CASD1, CAV2, CBR4, CBY1, CCDC125, CCDC138, CCDC14, CCDC142, CCDC15, CCDC157, CCDC159, CCDC22, CCDC24, CCDC43, CCDC47, CCDC50, CCDC57, CCDC66, CCDC7, CCDC78, CCDC85C, CCDC90B, CCM2, CCNC, CCNI, CCNJ, CCNK, CCNL1, CCNL2, CCNY, CCNYL1, CCP110, CD44, CD46, CD47, CDC14B, CDC42BPB, CDCA2, CDCA3, CDCA7, CDIN1, CDIPT, CDK1, CDK16, CDK2, CDK20, CDK4, CDK7, CDK8, CDS1, CENPE, CENPI, CENPK, CENPM, CENPV, CEP15, CEP162, CEP164, CEP192, CEP20, CEP350, CEP57L1, CEP63, CEP68, CEP72, CERCAM, CERS4, CERT1, CES4A, CFAP119, CFAP410, CFAP44, CHAF1A, CHCHD4, CHD1L, CHD2, CHD6, CHD8, CHEK2, CHID1, CHKA, CHMP2B, CHN1, CHSY1, CHTF18, CIAO3, CIAPIN1, CIC, CILK1, CIP2A, CISD2, CKAP5, CKB, CKLF, CLASP1, CLCC1, CLCN2, CLCN5, CLEC16A, CLEC2D, CLHC1, CLIP1, CLK4, CLN3, CLN8, CLNS1A, CLOCK, CLPB, CLSTN1, CMC2, CNEP1R1, CNIH1, CNN2, CNNM1, CNOT2, CNOT6, CNOT8, CNTRL, COA1, COA8, COASY, COBLL1, COG5, COIL, COL18A1, COL4A5, COMMD4, COMTD1, COP1, COPE, COPG1, COPS3, COPS6, COPS7B, COPZ2, COQ3, COQ4, COQ6, COQ8B, CORO1B, COX11, COX14, COX16, COX20, COX5A, COX7A2, CPLANE1, CPNE1, CPT1B, CRAMP1, CRCP, CREB3L4, CRIM1, CRIP2, CROCC, CRTC1, CRTC2, CRTC3, CRYZ, CRYZL1, CS, CSAD, CSDE1, CSGALNACT2, CSK, CSNK1D, CSNK1E, CSNK1G3, CSNK2A2, CSPP1, CSTF3, CTBP1, CTDSP2, CTNNBIP1, CTNND1, CTNND2, CTPS1, CTSB, CTSC, CTTN, CUEDC1, CUL2, CUL9, CUTC, CUX1, CWF19L1, CXXC5, CYB561D2, CYP2J2, CYP4F11, CYRIB, D2HGDH, DAG1, DAZAP1, DBI, DCAF17, DCAF8, DCBLD1, DCLRE1B, DCLRE1C, DCP1A, DCP2, DCST2, DCTD, DCTN3, DCTN5, DCUN1D4, DDB1, DDB2, DDHD1, DDHD2, DDI2, DDR1, DDX11, DDX19A, DDX27, DDX42, DDX46, DDX5, DDX52, DDX59, DECR1, DEF8, DEGS2, DENND10, DENND1A, DENND2B, DENND4C, DENND5A, DENND6A, DGCR2, DGCR8, DGKD, DGUOK, DHFR, DHODH, DHPS, DHRS11, DHRS12, DHRS2, DHRS4, DHRS4L2, DHTKD1, DHX40, DIP2A, DIP2B, DIS3, DLX4, DMAC2, DMAC2L, DMKN, DMPK, DMTF1, DMXL1, DMXL2, DNAAF2, DNAAF5, DNAH1, DNAH3, DNAJA3, DNAJB4, DNAJC10, DNAJC4, DNAL1, DNASE1, DNASE1L1, DNM1L, DNM2, DNMT1, DOCK6, DOCK7, DOCK9, DOLPP1, DOP1A, DOP1B, DPAGT1, DPCD, DPF1, DPF2, DPH5, DPH7, DPP7, DPP8, DPY19L3, DPY19L4, DPY30, DRAM1, DRAM2, DRC12, DRC4, DRG1, DROSHA, DSN1, DTNB, DTYMK, DUS4L, DUSP11, DYNC1LI2, DYNC2I2, DYNLT2B, DYRK1A, DZIP3, E2F6, E2F7, EAF2, EARS2, ECHDC2, ECSIT, ECT2, EDEM2, EDEM3, EDN2, EEF1D, EEF2K, EEF2KMT, EFCAB11, EFCAB13, EFCAB7, EFHC1, EFNA1, EHBP1L1, EHHADH, EI24, EIF2AK1, EIF2AK2, EIF2D, EIF3K, EIF3M, EIF4A1, EIF4A2, EIF4G1, EIF4G2, EIF4G3, EIF5A2, EIF6, ELAPOR1, ELMO2, ELMO3, ELMOD3, ELOB, ELOC, ELOF1, ELOVL7, ELP2, ELP3, EMC2, EMID1, EML1, EML5, EMSY, ENC1, ENDOV, ENKD1, ENOSF1, ENTPD6, EPB41, EPB41L1, EPB41L5, EPHA1, EPN2, EPN3, EPS15, EPS15L1, EPS8L2, ERAL1, ERBB2, ERBIN, ERCC1, ERICH1, ERMP1, ERP29, ESCO1, ESPL1, ESPN, ESRP2, ESRRA, ETF1, ETFA, ETHE1, EVI5, EVL, EWSR1, EXD2, EXD3, EXO5, EXOC1, EXOC5, EXOC6, EXOSC1, EXOSC3, EYA3, EZH2, FAAH, FAAH2, FAAP100, FAAP20, FAHD2A, FAHD2B, FAM114A1, FAM117A, FAM133B, FAM13B, FAM168A, FAM169A, FAM193A, FAM193B, FAM219B, FAM221A, FAM227B, FAM234A, FAM241B, FAM3A, FAM47E-STBD1, FAM53B, FAM53C, FANCA, FANCD2, FANCI, FASTK, FASTKD4, FBF1, FBH1, FBLIM1, FBRS, FBRSL1, FBXL12, FBXL19, FBXL20, FBXL4, FBXO27, FBXO4, FBXO44, FBXO9, FBXW4, FCHO1, FCHSD1, FDPS, FDXR, FER, FERRY3, FEZ1, FGFR1, FGFR3, FGFRL1, FHIP2B, FHL2, FIS1, FKBP14, FLAD1, FLNA, FLOT1, FLYWCH2, FMNL1, FN1, FNBP4, FNDC3B, FOXA1, FOXM1, FOXN3, FOXRED2, FPGS, FRMD8, FRS2, FSTL3, FTCDNL1, FUBP1, FUOM, FUZ, FYCO1, FZD6, G2E3, GAB1, GABPB2, GAK, GALK2, GALNT11, GALNT6, GALNT7, GANC, GAPVD1, GARS1, GATAD2A, GATB, GBA2, GBF1, GCAT, GCFC2, GCLC, GCSH, GDF11, GEMIN7, GFRA1, GFUS, GGCT, GGCX, GIGYF2, GINS1, GIT1, GIT2, GLB1L2, GLCCI1, GLI4, GLIS2, GLRX3, GLT8D1, GLUL, GMIP, GMPPA, GNAS, GNPTAB, GNPTG, GNS, GOLGA3, GOLT1A, GOLT1B, GOSR2, GPAA1, GPATCH8, GPHRA, GPHRB, GPKOW, GPR137, GPR137B, GPS1, GPSM2, GPX4, GRAMD1A, GRB10, GREB1, GRINA, GRIP1, GRIPAP1, GRM4, GSTM4, GSTO2, GSTZ1, GTF2H1, GTF2H2C, GTF2I, GTF2IRD1, GTF2IRD2B, GTF3A, GTPBP10, GUCD1, GUF1, GYG1, HACE1, HACL1, HAGHL, HARS2, HAUS2, HBP1, HBS1L, HCFC1, HDAC1, HDAC11, HDDC3, HDHD2, HDHD5, HDIP1, HDLBP, HEATR1, HEATR5A, HEATR5B, HECTD2, HECTD4, HELZ, HERC2, HERC3, HERC4, HES2, HEXD, HGS, HIPK3, HIVEP1, HIVEP3, HLA-DMA, HLCS, HLTF, HM13, HMBS, HMCN1, HMG20B, HMGB1, HMGCLL1, HMGCR, HMGN1, HMGXB3, HMMR, HNRNPA2B1, HNRNPAB, HNRNPC, HNRNPD, HNRNPH1, HNRNPK, HNRNPM, HPCAL1, HPS1, HPS3, HPS4, HPS5, HRAS, HROB, HSCB, HSD17B6, HSD3B7, HSDL1, HSDL2, HSPA12A, HSPA4L, HTT, HYCC2, IDH2, IDH3A, IDH3G, IDS, IFI27L1, IFT122, IFT140, IFT46, IFT88, IGDCC3, IGF2BP2, IGFBPL1, IKBIP, IKZF2, IKZF4, IL10RB, IL17RC, IL17RE, IL18BP, IL4R, ILF3, ILK, IMMP1L, IMPA2, IMPDH1, INF2, ING4, INO80E, INPP4B, INPP5K, INTS10, INTS14, INTS15, INTS3, INTS4, INTS6L, IP6K2, IQCB1, IQCE, IQCH, IQCK, IQSEC2, IRAK4, IRF3, IRF7, ISCU, IST1, ITFG2, ITGA2B, ITGA6, ITGAV, ITGB1, ITGB1BP1, ITGB6, ITM2C, ITPA, ITPK1, ITPKC, ITPR1, ITSN1, ITSN2, IVD, IVNS1ABP, IWS1, JADE1, JMJD6, JMJD7-PLA2G4B, JMJD8, JPT2, KANSL1, KANSL3, KAT2A, KAT6B, KAT7, KATNB1, KATNBL1, KCNK2, KCTD17, KCTD20, KCTD3, KDM1B, KDM2B, KDM5C, KDM6A, KHDRBS1, KIAA0319L, KIAA0586, KIAA1191, KIAA1217, KIAA1586, KIF13A, KIF15, KIF23, KIF9, KIFAP3, KIFC3, KLHDC3, KLHDC4, KLHL13, KLHL27, KLHL5, KLK11, KMT2D, KMT2E, KMT5B, KNL1, KNSTRN, KNTC1, KPNA5, KRAS, KRIT1, KRT86, KTN1, KXD1, L1CAM, L3MBTL2, LAMA5, LAMP1, LARP1B, LARP4, LARP7, LCLAT1, LCOR, LDAF1, LDAH, LENG8, LETMD1, LIAS, LIG1, LIN54, LIN7A, LIPT1, LLGL2, LMF1, LMF2, LMNA, LOC102724023, LOC112694756, LOXL1, LOXL2, LOXL3, LPCAT4, LPIN3, LRATD1, LRBA, LRCH3, LRP11, LRP12, LRP5, LRP8, LRRC1, LRRC23, LRRC37B, LRRC51, LRRC75A, LRRC8B, LRRCC1, LRRFIP1, LRRFIP2, LSM14A, LSM14B, LSR, LTA4H, LTAP1, LTB4R2, LTBP1, LTBP3, LTBP4, LUC7L3, LYPD6B, LYSMD4, LZIC, LZTR1, MACROD1, MACROH2A1, MAD1L1, MADD, MAGI1, MAIP1, MALRD1, MAN2C1, MANBAL, MANEAL, MAOB, MAP2, MAP2K3, MAP3K6, MAP4, MAP4K2, MAP4K4, MAP4K5, MAP7, MAPK11, MAPK1IP1L, MAPK9, MAPKAP1, MAPT, MARCHF2, MARCHF7, MARF1, MARK2, MARK3, MAST4, MASTL, MATCAP2, MATN2, MATR3, MAVS, MBD5, MBIP, MBNL1, MBOAT7, MBTD1, MBTPS1, MCCC1, MCFD2, MCM4, MCM8, MCM9, MCMDC2, MCOLN3, MCRIP2, MCUB, MDC1, MDH1, MDH2, MEAF6, MECR, MED1, MED12L, MED13, MED14, MED15, MED16, MEF2A, MEF2D, MEGF6, MEGF8, MELK, MEMO1, METAP1D, METTL26, METTL3, METTL4, METTL6, METTL8, MFAP2, MFF, MFHAS1, MFN2, MFSD12, MFSD8, MGLL, MGST1, MGST2, MICAL1, MICAL2, MICAL3, MICOS10, MIER1, MIMS1, MINDY1, MINDY3, MIOS, MIPOL1, MIS12, MKKS, MKS1, MLH1, MLLT10, MLLT6, MLPH, MMACHC, MMEL1, MMP19, MMS19, MNMIP1, MOB4, MOCS1, MOGS, MOK, MON2, MORC2, MORN4, MPDZ, MPHOSPH9, MPI, MPP3, MPPE1, MRI1, MROH1, MROH6, MRPL10, MRPL2, MRPL32, MRPL48, MRPL52, MRPL53, MRPL55, MRPL9, MRPS10, MRPS11, MRPS18A, MRPS28, MRPS6, MRRF, MRS2, MRTFA, MRTO4, MSH5, MSL1, MSRB2, MTA1, MTCH1, MTCH2, MTERF1, MTERF3, MTERF4, MTFR1, MTHFD2, MTIF2, MTMR10, MTMR14, MTMR2, MTO1, MTRF1L, MTRFR, MTRR, MUTYH, MVD, MXI1, MYBL1, MYBL2, MYD88, MYG1, MYH14, MYL6, MYLIP, MYO15B, MYO19, MYO5A, MYO5B, MYO5C, MYO9B, MYOF, MZT2A, MZT2B, N4BP2L2, NAA16, NAB1, NADK, NAE1, NAGLU, NAGPA, NAPRT, NARF, NASP, NBEAL1, NBEAL2, NBN, NBPF12, NBPF15, NBPF3, NBPF8, NBR1, NCAPG, NCOA2, NCOA3, NDOR1, NDRG2, NDUFA11, NDUFA12, NDUFA8, NDUFAF6, NDUFB1, NDUFB6, NDUFC2, NDUFV1, NECAP2, NEDD4, NEDD4L, NEDD8, NEK1, NEK11, NELFCD, NENF, NEO1, NEURL1B, NF2, NFATC3, NFE2L1, NFIB, NFIC, NFXL1, NFYB, NHP2, NIF3L1, NIN, NIPAL2, NISCH, NIT2, NKTR, NME1-NME2, NME4, NMRAL1, NOB1, NOD1, NOL9, NOLC1, NOM1, NOMO2, NONO, NOP16, NOP56, NOTCH2, NOTCH3, NPHP4, NPIPA1, NPIPA6, NPIPA9, NPIPB4, NPIPB5, NPLOC4, NPRL3, NQO2, NR1H3, NR2C1, NR4A1, NR4A2, NRCAM, NRF1, NRIP1, NRP1, NSD2, NSFL1C, NSL1, NSMCE2, NT5C2, NT5E, NTAN1, NUBP2, NUBPL, NUCB2, NUDT13, NUDT2, NUDT22, NUDT7, NUF2, NUMA1, NUMB, NUP210, NUP43, NUP58, NUP62, NUP85, NVL, OAS3, OAT, OAZ1, OAZ2, OCEL1, OCRL, ODR4, OGA, OGG1, OIP5, OMA1, OPHN1, OPTN, ORC1, ORC4, OS9, OSBPL10, OSBPL5, OSBPL9, OSCP1, OSGEP, OTUD5, OXR1, P2RX2, P2RX4, P3H4, P4HA1, P4HA2, PABIR2, PABPC1L, PABPC4, PACRGL, PAFAH1B1, PAK1IP1, PAK4, PALLD, PAM, PAN2, PAN3, PANK3, PAPOLA, PAPOLG, PAQR3, PAQR6, PARD3, PARG, PARL, PARP6, PARPBP, PATZ1, PAXBP1, PBX1, PBXIP1, PC, PCBP2, PCBP4, PCDH1, PCDH7, PCDHGC3, PCED1A, PCGF3, PCGF5, PCGF6, PCK2, PCM1, PCNP, PCNX1, PCNX2, PCNX3, PCNX4, PCSK6, PDCD6, PDE3B, PDE6D, PDE7A, PDHA1, PDK2, PDLIM7, PDSS2, PDZD4, PEA15, PELI1, PER1, PEX14, PEX16, PEX2, PFAS, PFDN4, PFDN5, PFKFB2, PFKFB4, PFKM, PGAP1, PGAP2, PGPEP1, PGRMC1, PGS1, PHC1, PHC2, PHC3, PHF1, PHF11, PHF12, PHF14, PHF20, PHF3, PHF8, PHIP, PHKA1, PHLDB3, PHLPP2, PHTF1, PHYKPL, PI4KB, PIBF1, PICALM, PICK1, PIEZO1, PIF1, PIGB, PIGF, PIGK, PIGN, PIGO, PIGP, PIGS, PIGT, PIGX, PIK3CA, PIKFYVE, PILRB, PIMREG, PIP4K2C, PIP5K1A, PKD1, PKM, PKP4, PLA2G12A, PLA2G6, PLAA, PLAGL1, PLCB4, PLCD4, PLCG1, PLCXD1, PLD3, PLEC, PLEK2, PLEKHA6, PLEKHA8, PLEKHM1, PLOD2, PLPP1, PLS1, PLSCR1, PLXNA3, PLXNB2, PLXND1, PMM1, PMS1, PNPLA7, PNPO, PNPT1, POC5, PODNL1, PODXL, POFUT2, POGLUT3, POGZ, POLB, POLD1, POLD2, POLDIP3, POLE2, POLM, POLQ, POLR1B, POLR2B, POLR2J3, POLR3E, POLR3F, POMT1, POT1, PPA2, PPARGC1B, PPCDC, PPHLN1, PPIA, PPIP5K2, PPM1A, PPM1D, PPM1K, PPP1R12B, PPP1R12C, PPP1R16A, PPP1R21, PPP1R7, PPP2R2C, PPP2R3B, PPP2R5C, PPP3CB, PPP6R3, PPRC1, PPT2, PRC1, PRDM2, PRDM4, PREB, PREP, PRIM1, PRKAA1, PRKAG1, PRKAR1A, PRKAR2A, PRKCZ, PRKDC, PRMT7, PROM2, PROSER1, PROSER3, PRPF3, PRPF39, PRPF40B, PRR14, PRR14L, PRR3, PRRC2A, PRRC2C, PRRG2, PRTG, PRUNE1, PSG9, PSMA4, PSMA6, PSMB3, PSMD12, PSMD13, PSMD6, PSMD9, PSMG4, PSPH, PTCD2, PTDSS2, PTER, PTGES2, PTP4A2, PTPA, PTPN2, PTPN3, PTPN4, PTPRA, PTPRF, PTPRG, PTPRJ, PTPRS, PUM1, PUM2, PUS3, PUS7, PUS7L, PXMP2, PXN, PYM1, QARS1, QKI, QPCTL, QTRT1, R3HCC1L, R3HDM1, R3HDM2, R3HDM4, RAB11FIP3, RAB11FIP4, RAB23, RAB30, RAB3IP, RAB4A, RAB5IF, RABEPK, RABGAP1, RABL2B, RAC1, RACGAP1, RAD18, RAD23A, RAD23B, RAD50, RAD51AP1, RAD51C, RAD51D, RALGAPA1, RALGAPA2, RALGDS, RALGPS1, RALY, RAN, RANBP17, RANBP9, RAP1A, RAP1GAP, RAP1GDS1, RAP2A, RAPGEF1, RAPGEF2, RAPGEF6, RARA, RARG, RASGRP1, RASSF7, RB1CC1, RBBP8, RBCK1, RBM12B, RBM15, RBM19, RBM25, RBM27, RBM3, RBM39, RBM6, RBPMS, RC3H2, RCC1, RCOR3, RDH16, RDM1, RECQL4, REEP4, RELA, RELCH, REPS1, RERG, RET, REV1, REX1BD, REXO1, RFC2, RFC4, RFWD3, RFX2, RGS12, RGS19, RHBDD1, RHBDD2, RHBG, RHOQ, RHOT1, RHOT2, RHPN1, RIC8B, RILPL2, RIN2, RIPOR1, RLN2, RMND1, RMND5B, RMP64, RNF115, RNF121, RNF135, RNF145, RNF170, RNF181, RNF2, RNF214, RNF220, RNF34, RNF38, RNF4, RNF40, RNF41, RNF43, RNF7, RNF8, RNGTT, RNH1, RNMT, ROGDI, RPA2, RPAIN, RPAP3, RPL17, RPL21, RPL39L, RPLP0, RPP38, RPRD1A, RPS11, RPS16, RPS2, RPS24, RPS25, RPS3A, RPS6KA4, RPS6KB1, RPS6KB2, RPS6KC1, RPS6KL1, RPS9, RPUSD1, RRBP1, RREB1, RRM1, RRP12, RSPH3, RSPRY1, RSU1, RTF2, RTKN2, RTN4, RUBCN, RUFY1, RUFY3, RUMY1, RUSC1, RUSF1, RWDD1, RXYLT1, SAE1, SAMD11, SANBR, SAP130, SAPCD2, SAR1B, SAT1, SAV1, SAXO6, SBNO1, SCAF8, SCAMP1, SCAMP5, SCARB1, SCART1, SCFD1, SCLT1, SCMH1, SCNN1A, SCO1, SCOC, SCPEP1, SCRIB, SCUBE2, SDCCAG8, SDF2, SEC11A, SEC16A, SEC22C, SEC31A, SEL1L, SELENBP1, SEMA3C, SEMA3F, SEMA4D, SEMA6C, SENP1, SENP6, SENP7, SEPHS1, SEPTIN10, SEPTIN2, SEPTIN7, SEPTIN9, SERGEF, SERHL2, SESN2, SETD3, SETD5, SETD6, SETDB2, SF3B3, SF3B6, SFI1, SFXN2, SFXN5, SGCB, SGCG, SGK3, SGO1, SGSM2, SH2D3A, SH2D4A, SH3BP2, SH3GLB1, SH3GLB2, SH3YL1, SHC1, SHFL, SHKBP1, SHMT1, SHMT2, SHROOM1, SIDT1, SIDT2, SIGIRR, SIGLEC15, SIK3, SIMC1, SIN3A, SIPA1L3, SIRT6, SIX4, SKA2, SKIC2, SKP2, SLC12A2, SLC12A4, SLC12A7, SLC12A9, SLC15A2, SLC16A14, SLC16A6, SLC16A7, SLC20A1, SLC22A15, SLC24A3, SLC25A10, SLC25A11, SLC25A12, SLC25A13, SLC25A17, SLC25A19, SLC25A26, SLC25A29, SLC25A30, SLC25A32, SLC25A37, SLC25A38, SLC25A39, SLC25A43, SLC27A1, SLC27A3, SLC29A1, SLC2A8, SLC30A6, SLC35B1, SLC35B3, SLC35D1, SLC35F5, SLC35G1, SLC37A3, SLC37A4, SLC38A1, SLC38A10, SLC38A2, SLC38A6, SLC38A9, SLC39A9, SLC3A2, SLC44A2, SLC52A2, SLC5A6, SLC66A3, SLC71A2, SLC7A6, SLC9D1, SLMAP, SLTM, SLX4IP, SLX9, SMARCB1, SMARCC2, SMARCD1, SMARCE1, SMC1A, SMC4, SMC5, SMC6, SMCHD1, SMG1, SMG7, SMIM7, SMN1, SMNDC1, SMPDL3A, SNAPIN, SNTB2, SNX14, SNX16, SNX5, SNX7, SOBP, SON, SP110, SP2, SP3, SPAG5, SPAG9, SPATA18, SPATS2, SPATS2L, SPDEF, SPEG, SPEN, SPG7, SPHK2, SPIDR, SPIN1, SPIN3, SPINDOC, SPINT2, SPIRE2, SPNS1, SPOP, SPOUT1, SPRED2, SPRING1, SRCIN1, SRP72, SRPK2, SRRM3, SRSF11, SRSF2, SRSF4, SRSF6, SS18, SSBP2, SSBP4, SSH1, SSH3, SSX2IP, ST3GAL5, ST6GALNAC2, ST7, ST7L, ST8SIA6, STAC3, STAG2, STAP2, STARD3NL, STARD4, STAT1, STAT6, STAU1, STAU2, STK16, STK25, STK32C, STK38L, STK4, STON1, STOX2, STRN3, STT3B, STX16, STXBP5, STYX, SUCO, SUDS3, SUGP2, SULF1, SUMO1, SUN1, SUOX, SUPT20H, SUPT3H, SUPT5H, SURF2, SUSD1, SUSD3, SUV39H2, SYCE2, SYCP2, SYDE2, SYNE4, SYNGR2, SYPL1, SYT7, SYTL2, SYTL5, TAB2, TAB3, TADA2A, TAF1, TAF1C, TAF6, TANGO2, TAPBP, TAPT1, TARBP1, TARBP2, TARS2, TASOR, TBC1D14, TBC1D17, TBC1D31, TBC1D32, TBC1D5, TBCD, TBCEL, TBCK, TBL1XR1, TBL2, TCEA1, TCEA2, TCF20, TCF25, TCF7L2, TCFL5, TCOF1, TCP11L1, TCP11L2, TCTN1, TDP1, TDRD1, TDRD7, TEAD2, TEAD4, TEDC1, TENT2, TENT4B, TERF1, TESC, TESK1, TET2, TET3, TEX14, TFAM, TFPI, TGFB2, THADA, THAP4, THAP6, THBS3, THOC2, THOC7, THRB, THTPA, TIA1, TIMM17A, TIMM17B, TIMM23B, TIMM50, TIMM8B, TIMM9, TIMMDC1, TIRAP, TJP3, TKFC, TLCD1, TLCD5, TLE1, TLE4, TLK1, TLK2, TM2D1, TM7SF3, TMBIM6, TMC4, TMCC1, TMEM106B, TMEM11, TMEM120B, TMEM126A, TMEM126B, TMEM129, TMEM135, TMEM141, TMEM143, TMEM14B, TMEM14C, TMEM170A, TMEM175, TMEM192, TMEM201, TMEM219, TMEM222, TMEM25, TMEM254, TMEM263, TMEM39A, TMEM43, TMEM50B, TMEM54, TMEM63A, TMEM68, TMEM69, TMEM70, TMEM79, TMEM87B, TMPRSS13, TMTC3, TMUB2, TMX3, TNIP2, TNPO1, TNRC18, TNRC6A, TNRC6C, TOLLIP, TOM1L1, TOM1L2, TOMM40L, TOP6BL, TOX2, TP53I11, TP53I13, TPD52L1, TPM2, TPRA1, TRA2B, TRANK1, TRAPPC10, TRAPPC13, TRAPPC2, TRAPPC4, TRAPPC6A, TRAPPC6B, TRAPPC9, TREX2, TRIM16, TRIM3, TRIM37, TRIM39, TRIM59, TRIM66, TRIP11, TRIP4, TRIQK, TRMT10B, TRMT2A, TRMT2B, TRNAU1AP, TRNT1, TROAP, TRPM7, TRPT1, TSC2, TSC22D2, TSEN15, TSEN2, TSEN54, TSFM, TSLIG1, TSLIG3C, TSNARE1, TSPAN14, TSPAN4, TTC12, TTC14, TTC17, TTC23, TTC3, TTC39A, TTC6, TTF2, TTLL5, TUBD1, TUBG2, TUBGCP5, TULP4, TUT7, TVP23C, TXNL4A, TXNRD1, TYK2, TYSND1, TYW1, U2AF2, UAP1, UBA2, UBA5, UBA52, UBAP2, UBE2B, UBE2C, UBE2D3, UBE2F, UBE2I, UBE2J1, UBE2J2, UBE2K, UBE2Q2, UBE2R2, UBE2S, UBE2V1, UBE3A, UBE3D, UBL7, UBN1, UBOX5, UBP1, UBQLN4, UBR3, UBR5, UBTF, UBXN11, UCHL3, UCP2, UGGT2, UHRF2, UNC119B, UNK, UNKL, UPF3A, UQCC1, UQCRH, URB1, URB2, UROS, USF2, USO1, USP24, USP25, USP28, USP3, USP31, USP32, USP34, USP35, USP40, USP45, USP48, USP8, UTP6, UXS1, VAPB, VASH2, VAX2, VCF1, VDAC2, VEGFB, VEPH1, VEZT, VIPAS39, VKORC1L1, VMP1, VPS13B, VPS13C, VPS16, VPS26C, VPS29, VPS33B, VPS45, VPS54, VPS8, VRK2, VWA8, WASF3, WASHC2C, WASHC3, WASHC5, WBP1, WBP2, WDR1, WDR20, WDR24, WDR27, WDR37, WDR45, WDR54, WDR59, WDR62, WDR77, WDR89, WDR90, WDSUB1, WHRN, WIZ, WNK1, WNK2, WNT7B, WWOX, XPA, XPO6, XRCC2, XRN1, YAF2, YAP1, YBX2, YEATS2, YIF1A, YIPF1, YIPF6, YPEL3, YTHDC1, YTHDF3, YWHAE, YY1AP1, ZBTB33, ZBTB44, ZBTB7B, ZC3H11A, ZC3H13, ZC3H14, ZC3H18, ZC3H4, ZCCHC9, ZCWPW1, ZDHHC16, ZDHHC17, ZDHHC20, ZDHHC21, ZDHHC23, ZDHHC6, ZDHHC7, ZER1, ZFAND2B, ZFAND3, ZFAND6, ZFAT, ZFP62, ZFP69B, ZFTA, ZFYVE16, ZFYVE26, ZFYVE27, ZFYVE9, ZMAT1, ZMIZ2, ZMYM2, ZMYND11, ZMYND8, ZNF107, ZNF121, ZNF140, ZNF142, ZNF146, ZNF17, ZNF180, ZNF185, ZNF189, ZNF207, ZNF211, ZNF213, ZNF226, ZNF227, ZNF232, ZNF236, ZNF248, ZNF250, ZNF254, ZNF268, ZNF274, ZNF28, ZNF280D, ZNF304, ZNF33B, ZNF341, ZNF346, ZNF367, ZNF410, ZNF416, ZNF418, ZNF419, ZNF438, ZNF445, ZNF461, ZNF468, ZNF480, ZNF497, ZNF516, ZNF518A, ZNF519, ZNF530, ZNF561, ZNF573, ZNF585A, ZNF611, ZNF618, ZNF619, ZNF620, ZNF627, ZNF638, ZNF639, ZNF654, ZNF664, ZNF669, ZNF714, ZNF749, ZNF75A, ZNF765, ZNF772, ZNF778, ZNF799, ZNF808, ZNF81, ZNF814, ZNF821, ZNF823, ZNF862, ZNF875, ZNG1A, ZNG1B, ZNG1C, ZNG1E, ZNG1F, ZNHIT6, ZRANB3, ZRSR2, ZSWIM7, ZSWIM8, ZSWIM9, ZYG11A, ZYX
Column: can-25-4971_table_s16_suppst16.xlsx-sgSRSF6_1-SE_MATS_JC-GeneID

Genes (241): ABCC10, ABCC8, ABTB1, ACTB, ACTMAP, ACY1, ADCY3, ADGRG1, AFMID, AKAP10, ALKBH3, AMZ2, AP5Z1, APLP1, ARHGEF26, ARL4A, ARPC1B, ARTN, ASB9, ASNS, ATP11A, ATXN2L, AURKB, BCS1L, BLOC1S6, C21orf58, C4orf36, CACNA1H, CAPRIN2, CARS1, CBARP, CBX7, CBY1, CCDC106, CCDC78, CDH18, CENATAC, CENPL, CEP70, CHD4, CHTF18, CIC, CNBP, CNIH4, CNTROB, COL5A1, COPA, COX6C, CPLANE1, DCAF11, DCLRE1C, DCUN1D2, DDIT3, DENND2B, DESI2, DGKZ, DHPS, DICER1, DMTF1, DNAJC21, DOCK1, DYNC2H1, EEF1D, EI24, EIF2B5, EIF4B, ENAH, EP400, ERCC3, ETNK2, FAAP24, FAM161A, FCF1, FCSK, FDXR, FERRY3, FN1, GCAT, GFUS, GOLGA7, GPHRA, GPS1, GRB14, GUK1, HARS2, HDAC10, HLTF, HPS4, HYAL3, IL17RC, INO80E, INTS11, INTS8, KANSL3, KIF20B, KLC4, KNSTRN, KRT7, L3MBTL1, LRRC28, MAN2B1, MAPK10, MARVELD2, MED24, MFSD11, MGRN1, MIEF1, MIGA2, MKS1, MLST8, MMS19, MNMIP1, MPND, MRPL55, MTFP1, MYL6, NCOR1, NDOR1, NDRG4, NDUFA3, NECAB3, NKAPD1, NUP107, OGFOD2, OSBP2, PCBP3, PCED1A, PDIA2, PEX5, PHB2, PHF21A, PHRF1, PIERCE1, PILRB, PLAGL1, PLEKHA6, PLEKHB2, PLEKHG4, PLSCR3, PMS2, POLG, POLH, POLM, PPOX, PPP1R12A, PPP6R3, PRR5, PSIP1, PTOV1, PTPN11, PTPRK, PUSL1, QARS1, RAB3IP, RANBP3, RASGRP1, RBM39, RFC1, RIPOR1, RNF121, RPE, RPLP0, RPP21, RPS24, RPS6KB2, RTCA, RTTN, SCYL1, SDCBP, SEC16A, SEL1L, SELENBP1, SETMAR, SIRT7, SLC12A6, SLC25A43, SLC38A6, SLC66A1, SMTN, SNRPB, SP100, SPAG5, SPIN1, ST6GALNAC2, ST6GALNAC4, STAP2, STARD3, SUGP1, SUPT20H, TAB3, TACC1, TAF1C, TASOR, TCEAL3, TCF7L2, TDRD3, THAP3, TICRR, TM7SF2, TM9SF1, TMEM120A, TMEM141, TMEM185A, TMEM44, TMEM62, TMEM94, TP53I13, TRAPPC11, TRIM39, TRIM41, TRMT44, TRMU, TSACC, TTC31, UBL4A, UBQLN4, UBR5, ULK2, UROS, USP19, VAC14, VDAC1, VPS45, VRK2, WASHC4, WDR13, WDR45, WDR45B, WDR90, WHAMM, ZC3H13, ZDHHC17, ZFAND5, ZNF133, ZNF227, ZNF433, ZNF559, ZNF692, ZNF7, ZNF707, ZNF839
Column: can-25-4971_table_s17_suppst17.xlsx-sgSRSF6_2-A3SS_MATS_JC-GeneID

Genes (240): ABCC10, ABCC8, ABTB1, ACTB, ACTMAP, ACY1, ADCY3, ADGRG1, AFMID, AKAP10, ALKBH3, AMZ2, AP5Z1, APLP1, ARHGEF26, ARL4A, ARPC1B, ARTN, ASB9, ASNS, ATP11A, ATXN2L, AURKB, BCS1L, BLOC1S6, C21orf58, C4orf36, CACNA1H, CAPRIN2, CARS1, CBARP, CBX7, CBY1, CCDC106, CCDC78, CDH18, CENATAC, CENPL, CEP70, CHD4, CHTF18, CIC, CNBP, CNIH4, CNTROB, COL5A1, COPA, COX6C, CPLANE1, DCAF11, DCLRE1C, DCUN1D2, DDIT3, DENND2B, DESI2, DGKZ, DHPS, DICER1, DMTF1, DNAJC21, DOCK1, DYNC2H1, EEF1D, EI24, EIF2B5, EIF4B, ENAH, EP400, ERCC3, ETNK2, FAAP24, FAM161A, FCF1, FCSK, FDXR, FERRY3, FN1, GCAT, GFUS, GOLGA7, GPHRA, GPS1, GRB14, GUK1, HARS2, HDAC10, HLTF, HPS4, HYAL3, IL17RC, INO80E, INTS11, INTS8, KANSL3, KIF20B, KLC4, KNSTRN, KRT7, L3MBTL1, LRRC28, MAN2B1, MAPK10, MARVELD2, MED24, MFSD11, MGRN1, MIEF1, MIGA2, MKS1, MLST8, MMS19, MNMIP1, MPND, MRPL55, MTFP1, MYL6, NCOR1, NDOR1, NDRG4, NDUFA3, NECAB3, NKAPD1, NUP107, OGFOD2, OSBP2, PCBP3, PCED1A, PDIA2, PEX5, PHB2, PHF21A, PHRF1, PIERCE1, PILRB, PLAGL1, PLEKHA6, PLEKHB2, PLEKHG4, PLSCR3, PMS2, POLG, POLH, POLM, PPOX, PPP1R12A, PPP6R3, PRR5, PSIP1, PTOV1, PTPN11, PTPRK, PUSL1, RAB3IP, RANBP3, RASGRP1, RBM39, RFC1, RIPOR1, RNF121, RPE, RPLP0, RPP21, RPS24, RPS6KB2, RTCA, RTTN, SCYL1, SDCBP, SEC16A, SEL1L, SELENBP1, SETMAR, SIRT7, SLC12A6, SLC25A43, SLC38A6, SLC66A1, SMTN, SNRPB, SP100, SPAG5, SPIN1, ST6GALNAC2, ST6GALNAC4, STAP2, STARD3, SUGP1, SUPT20H, TAB3, TACC1, TAF1C, TASOR, TCEAL3, TCF7L2, TDRD3, THAP3, TICRR, TM7SF2, TM9SF1, TMEM120A, TMEM141, TMEM185A, TMEM44, TMEM62, TMEM94, TP53I13, TRAPPC11, TRIM39, TRIM41, TRMT44, TRMU, TSACC, TTC31, UBL4A, UBQLN4, UBR5, ULK2, UROS, USP19, VAC14, VDAC1, VPS45, VRK2, WASHC4, WDR13, WDR45, WDR45B, WDR90, WHAMM, ZC3H13, ZDHHC17, ZFAND5, ZNF133, ZNF227, ZNF433, ZNF559, ZNF692, ZNF7, ZNF707, ZNF839
Column: can-25-4971_table_s17_suppst17.xlsx-sgSRSF6_2-A3SS_MATS_JC-geneSymbol

Genes (188): AACS, ACTMAP, ACTR6, ACY1, ADARB1, ADD1, ALG11, ALG13, AMDHD2, ANK1, AP1G2, ATG4D, ATXN2, AURKB, BABAM1, BBS1, BRCA1, BZW1, C19orf47, CACTIN, CCDC120, CCDC14, CCDC24, CD151, CDKN1C, CENPK, CEP152, CEP295, CHD8, CHLSN, CLASRP, CLCN2, CLN3, CLN8, CMTM4, CPLANE1, CPT2, CTIF, CTNND1, CUL7, DAG1, DCUN1D4, DDX5, DDX56, DHRS12, DIMT1, DPH1, DSN1, ENY2, ERBB2, EXOC3, FAM149B1, FAM47E-STBD1, FASTK, FAXDC2, FBXO27, FKBP10, FPGT, GATD1, GEMIN2, GET1, GGA1, GOSR2, GRHL1, HADHA, HDLBP, HNRNPH1, HSPD1, IFT56, IL17RC, ING4, IP6K2, ITPA, KAT6A, KAT6B, KCTD18, KLHL24, L3MBTL1, LIG1, LSS, LYN, MBD1, MBD5, MFSD11, MIB2, MICALL1, MIER1, MINK1, MKNK1, MRPL43, MRPL9, MRRF, MSANTD2, MTARC1, MYL6, NADK, NAT9, NDUFAF7, NFRKB, NOL3, NOP56, NPEPPS, NPIPB5, NRM, NTAN1, NUCB2, NUDT16L1, OGFOD2, PARP14, PCMTD1, PELP1, PEX5, PHC1, PHPT1, PHRF1, PHYH, PIGA, PIGG, PIGT, PKMYT1, PLAGL1, PLD3, POFUT2, POLM, PRSS22, PTK2, PUM1, RABL2A, RAD51, RAD51C, RAD52, RAP1GDS1, RBM3, RCHY1, RNF13, RNF185, RPAIN, RPS12, RPS6KA4, RPS6KL1, RRP8, RSRC1, SALL4, SETD2, SETD6, SHROOM1, SLC29A3, SLC4A7, SMARCB1, SPEG, SSH3, ST3GAL4, SUPT7L, SURF2, TADA2A, TAF1D, TANGO2, TCEAL3, THOC5, TLE3, TM2D3, TM9SF1, TMEM126B, TMEM161A, TMEM218, TMEM231, TMF1, TRAPPC2, TRMT1, TSEN15, TWNK, UBE2J2, UBE2T, USP43, VAMP7, VIPR1, VPS28, WBP1, WDR90, WHR1, XPNPEP1, YBX2, YPEL5, ZC3H11A, ZMYM5, ZNF37A, ZNF641, ZNG1C
Column: can-25-4971_table_s17_suppst17.xlsx-sgSRSF6_2-A5SS_MATS_JC-GeneID

Genes (163): ABCA5, ABHD14A-ACY1, ABLIM2, ACAD10, ACHE, ACOX1, ADAM15, ADGRB2, ALS2, ANKAR, ANKRD36, ANO10, ANXA2, ARHGEF9, ARMC8, ATXN2, B4GALT4, BCL7B, BRIP1, CAMKK2, CANT1, CCDC7, CCNL2, CD164, CD46, CD99L2, CELSR3, CLK2, COBLL1, COL5A1, COL9A2, CPAP, CRLS1, CYRIB, DARS2, DMKN, DNAH7, DNAJC3, DOLPP1, DPP7, DPP8, EEF1D, EIF4B, ENAH, ENTPD6, EPB41, ERGIC3, ETV4, EXOSC9, FANCD2, FCHSD2, FLOT2, FXYD3, G2E3, GALK2, GEMIN2, GMPPB, GREB1, GRIP1, GTF2I, HERC6, HEXD, HJURP, HSD3B7, HSPBAP1, INTS6, INTS8, JMJD1C, KBTBD2, KCTD17, KCTD20, KIF27, KIF9, KIFC3, LSM14B, LSR, LTBP4, MAPKAP1, MBD3, MBD6, MND1, MPHOSPH9, MRNIP, MRPL48, MSH5, MYL6, NBPF12, NBPF8, NBPF9, NDUFAF6, NICOL1, NMU, NPIPA1, NUMA1, PAPOLA, PARD3, PDE9A, PEDS1, PGAP2, PKIB, PLXNB2, PMF1-BGLAP, PMM2, PMS2, PNKP, PPHLN1, PRKAG1, PRKDC, PSMA7, PUS10, RAB23, RAD1, RAD51C, RAD51D, RALB, RALGAPA1, RAPGEF1, RARS2, RELCH, RFX2, RGS12, RNF19B, RPL21, RPS13, RPS5, SAP130, SEPTIN2, SH3D19, SHLD2, SLC35D4, SNF8, SNX5, SPDEF, SPMAP2, SS18L1, SSBP2, STAG1, SUN1, TASP1, TCTN1, TEC, TFPI, THAP6, THRB, TMCC1, TMEM14C, TNRC6A, TRAPPC13, TRIM66, TRIP12, TSPAN14, TTLL11, TUBD1, TYW1B, U2AF1, UBR2, VEGFA, WDR45, ZC3H14, ZNF266, ZNF664, ZNF687, ZNG1C
Column: can-25-4971_table_s17_suppst17.xlsx-sgSRSF6_2-MXE_MATS_JC-GeneID

Genes (242): AAAS, ABCC10, ABCD4, ABHD14A-ACY1, ACAA1, ACBD4, ACCS, ACP2, ACTB, ACTMAP, ADARB1, ADD1, ADM, ALS2CL, ANK3, ANKS3, ANKZF1, APEX1, ARF5, ARFGEF1, ARHGEF18, ARHGEF40, ARL6IP4, ATF4, ATG16L2, ATG4D, ATP13A1, ATP6V0B, ATPAF2, ATXN2L, B4GALNT4, BCS1L, BECN1, BPHL, C8orf58, CAPRIN2, CARS1, CDCA5, CDK5RAP3, CENPT, CERS2, CERS4, CHD4, CIAO1, CKB, CLK1, CLMN, CLN3, COL1A1, COQ6, COX7C, CXXC1, DALRD3, DCUN1D4, DCXR, DDAH2, DDX23, DDX39A, DDX51, DECR2, DEDD, DEF8, DHRS4L2, DLG4, DNAJB2, DRG2, EEF1D, EEF2KMT, EFCAB7, EFEMP1, EIF2B5, ERCC3, EXOC7, EZH2, FAHD2B, FBRSL1, FBXL6, FGD3, FGFR1, FLNB, FTSJ1, FYCO1, GALT, GCDH, GDPD3, GPAA1, GPS2, HAUS5, HAX1, HDAC7, HEMK2, HMBS, HMGN2, HMGXB3, HNRNPH1, HYOU1, ID1, IFRD2, IL17RC, IMP4, ING4, IQCK, ITGA2B, JMJD7-PLA2G4B, KAT6B, KLHL35, KRI1, L3MBTL1, LDHD, LIG3, LIME1, MAGED1, MARS1, MATR3, MAU2, MED13L, METTL3, METTL4, MLST8, MPPE1, MPV17, MRPL28, MRPL55, MTCH1, MTG1, MTUS1, MVD, MYL6, MYO15B, NAGA, NAPRT, NAT9, NBPF9, NDUFAF7, NF2, NFATC4, NME3, NOL3, NOP16, NOSIP, NPEPPS, NPRL2, NR1H2, NSMCE1, NUDT5, OS9, OTUD5, P2RX2, PAN2, PCIF1, PCNX2, PCYT1A, PGAP1, PIP4P1, PISD, PITPNM1, PLD2, PLSCR3, PNPO, POFUT2, POLM, POLR2I, POMGNT1, PRKAG1, PRPF31, PRRG2, PSMA4, PTPN6, QARS1, RAB24, RAVER1, REPS1, RHBG, RHOT2, RIPOR1, RNF44, RPAIN, RPL13, RPL15, RPL27, RPP21, RPS17, RPS6KB2, RPS6KL1, SAFB, SART1, SBF1, SCRIB, SEPTIN4, SGK1, SHMT2, SIGMAR1, SIRT7, SKIC2, SLC12A4, SLC2A6, SLC33A2, SLC38A7, SLC9A6, SMARCB1, SMYD2, SRSF4, STARD5, STAT6, STING1, STX4, SYVN1, TAF1D, TAF9B, TCEA2, TECR, TIMM21, TMEM147, TMEM161A, TMEM218, TMEM259, TMEM33, TP53, TPM2, TRIP10, TRMT2B, TSC2, TSTD1, U2AF1L4, UBA5, USP15, VEPH1, VPS13B, VPS13D, VPS28, WBP1, WDR97, XAB2, ZBTB21, ZBTB35, ZDHHC5, ZFAND2B, ZFPL1, ZG16B, ZMYM5, ZNG1A, ZSWIM8
Column: can-25-4971_table_s17_suppst17.xlsx-sgSRSF6_2-RI_MATS_JC-GeneID

Paper: PMC13669733 (part 13 of 16)
